Paper: PMC11378944
Source: Rummagene, which extracts columns of genes from supplementary tables. Genes are given as human symbols even where the study used another organism, and not in the table's order.

Column: mmc1.docx-2-Gene
Genes (8): GCLC FTH1 ACSL1 PTGS2 SP1 FTL GPX4 SLC7A11
